Paper: PMC10042326 (part 2 of 4)
Source: Rummagene, which extracts columns of genes from supplementary tables. Genes are given as human symbols even where the study used another organism, and not in the table's order.

Column: Table_9.XLSX-Downregulated_gene_lists-Unnamed_2
Caption: (**Supplementary Table S9**)  Click here for additional data file
Genes (2453): A1CF, A4GALT, AAK1, AASS, ABAT, ABCA2, ABCA5, ABCB11, ABCC2, ABCC6, ABCD2, ABCG2, ABCG4, ABHD10, ABHD17B, ABI1, ABO, ABTB2, ACAA1, ACAA2, ACACB, ACADL, ACADM, ACADSB, ACAT1, ACBD4, ACE, ACE2, ACO1, ACOT11, ACOT7, ACOX2, ACRV1, ACSBG2, ACSF2, ACSL1, ACSM3, ACSM5, ACSS3, ACTL6B, ACTN3, ACVR1B, ACY1, ADAM11, ADAM20, ADAM23, ADAM30, ADAM7, ADAMTS12, ADAMTS8, ADARB2, ADCY1, ADCY8, ADD1, ADD2, ADGB, ADGRA3, ADGRL3, ADH5, ADH6, ADI1, ADIPOQ, ADIPOR2, ADK, ADM2, ADRA1A, ADRA1B, ADRA1D, AFAP1, AFDN, AFF2, AFF3, AFF4, AFG3L2, AFM, AFP, AFTPH, AGAP1, AGAP2, AGBL5, AGK, AGL, AGPAT3, AGRN, AGT, AGTPBP1, AGXT, AHCTF1, AHCY, AHCYL2, AHDC1, AHSG, AHSP, AICDA, AIF1, AIMP1, AIRE, AKAP1, AKAP11, AKAP4, AKAP6, AKAP7, AKAP8, AKAP9, AKIRIN1, AKR1C1, AKR1C4, AKR7A3, AKT2, ALAD, ALB, ALDH1B1, ALDH1L1, ALDH2, ALDH3A1, ALDH3A2, ALDH3B1, ALDH4A1, ALDH5A1, ALDH6A1, ALDH8A1, ALDOB, ALDOC, ALLC, ALOX15, ALOX15B, ALPG, ALPL, ALPP, ALX1, AMBN, AMBP, AMFR, AMHR2, AMN, AMOTL2, AMT, ANG, ANGPTL3, ANK2, ANKEF1, ANKRD10, ANKRD12, ANKRD17, ANKRD28, ANKRD46, ANKRD55, ANKS1A, ANKS1B, ANXA9, AP1AR, AP1M2, AP3B1, APBA1, APC, APCS, APOA1, APOA2, APOB, APOBEC1, APOC3, APOC4, APOE, APOH, APOLD1, APOM, APOO, APPBP2, AQP2, AQP6, AQP7, AQP8, ARB2A, ARC, ARFIP1, ARG2, ARHGAP19, ARHGAP24, ARHGAP32, ARHGAP33, ARHGAP35, ARHGAP5, ARHGEF16, ARHGEF28, ARHGEF4, ARHGEF5, ARID5B, ARIH2, ARL15, ARL3, ARMCX2, ARNT, ARPP19, ARR3, ARSD, ARSF, ART1, ART3, ARTN, ASAP3, ASB1, ASB13, ASB4, ASB8, ASB9, ASCL1, ASCL3, ASH1L, ASIC1, ASIC4, ASPA, ASPH, ASS1, ATF6B, ATG14, ATM, ATP10B, ATP11A, ATP12A, ATP1B1, ATP2A1, ATP2C2, ATP4B, ATP5MC3, ATP6V0A4, ATP6V0E2, ATP6V1A, ATP6V1B1, ATP6V1G2, ATP9A, ATRN, ATXN10, ATXN7, ATXN7L1, AUH, AURKC, AUTS2, AVPI1, AXIN1, AZGP1, AZI2, B3GALNT1, B3GALT1, B3GALT2, B3GALT5, B3GNT3, B3GNT4, B4GALT6, BACE1, BAG3, BAIAP2, BAIAP3, BANK1, BBOF1, BBOX1, BBS1, BCAM, BCAN, BCAR3, BCAS3, BCHE, BCKDHB, BCL2, BCL2L1, BCL2L10, BCL2L13, BCL2L14, BDH1, BDH2, BEST2, BEX4, BHMT, BHMT2, BICRA, BICRAL, BIK, BIN1, BLTP1, BLTP3B, BMP5, BMP7, BMP8A, BMP8B, BMPR1A, BMPR1B, BMX, BNIP3, BNIP3L, BPHL, BPIFA1, BPTF, BRINP2, BRME1, BSPRY, BST1, BTBD2, BTC, BTG2, BTG3, BTN1A1, BTNL2, C10orf95, C11orf16, C11orf71, C19orf73, C1orf105, C1orf115, C1orf21, C2orf72, C5, C6, C6orf120, C6orf15, CA1, CA10, CA12, CA14, CA2, CA3, CA7, CA9, CAB39L, CABP5, CACNA1D, CACNA1E, CACNA1H, CACNA1I, CACNA2D1, CACNA2D2, CACNB2, CACNB4, CACNG2, CACNG3, CACNG4, CACNG5, CACTIN, CALB1, CALB2, CALCA, CALCOCO1, CALML3, CALML4, CAMK2B, CAMK2G, CAMK4, CAMSAP2, CAND1, CAPN11, CAPN5, CAPN7, CARF, CASD1, CAV3, CAVIN2, CBFA2T2, CBR4, CCDC102B, CCDC106, CCDC121, CCDC170, CCDC177, CCDC25, CCDC30, CCDC33, CCDC6, CCDC7, CCDC91, CCKAR, CCKBR, CCL1, CCN5, CCNB1IP1, CCNG1, CCNL1, CCR4, CCT6B, CD164, CD46, CD5, CD6, CD69, CDC14A, CDC42EP2, CDC42EP4, CDC50A, CDC50B, CDH1, CDH15, CDH17, CDH18, CDH8, CDH9, CDHR2, CDHR5, CDK14, CDK18, CDK20, CDK5R2, CDK5RAP2, CDKAL1, CDKL1, CDKL2, CDKL5, CDKN2AIP, CDS1, CDSN, CDX4, CDYL, CEACAM7, CEBPB, CEBPD, CEL, CELSR1, CELSR3, CEMIP2, CENPC, CENPO, CEP104, CER1, CERS6, CES2, CES3, CETN1, CFAP68, CFAP74, CGA, CHAC1, CHAF1B, CHD2, CHD5, CHERP, CHGB, CHIC2, CHKA, CHL1, CHN2, CHP2, CHPT1, CHRM2, CHRM4, CHRM5, CHRNA3, CHRNA4, CHRND, CHST1, CHST5, CHUK, CIDEA, CIRBP, CISH, CITED2, CKMT2, CLASP2, CLCA1, CLCN1, CLCN5, CLCN6, CLCNKB, CLDN15, CLDN16, CLDN8, CLINT1, CLIP1, CLIP3, CLIP4, CLPS, CLSTN2, CMAS, CNGA3, CNGB3, CNIH3, CNNM1, CNNM2, CNTF, CNTFR, CNTNAP2, COBL, COBLL1, COL14A1, COL4A5, COL4A6, COLEC11, CORIN, CORO2A, COX11, COX7A2L, COX7C, CPB2, CPLX2, CPN1, CPN2, CPNE3, CPNE6, CPSF7, CPZ, CR1, CR2, CRABP1, CRADD, CRB1, CRCP, CREB3L1, CREBL2, CREBZF, CRH, CRIM1, CRISP1, CRISP2, CRISPLD2, CRTC1, CRX, CRY2, CRYAA, CRYBG2, CRYGB, CRYL1, CRYM, CRYZ, CRYZL1, CSAD, CSDE1, CSHL1, CSN3, CSPP1, CST8, CTAGE1, CTF1, CTH, CTNNB1, CTNNBIP1, CTNND1, CTSV, CUBN, CUL5, CWH43, CXCL14, CXXC4, CYB5A, CYFIP2, CYP11B1, CYP17A1, CYP1A2, CYP27B1, CYP2A13, CYP2B6, CYP2C18, CYP2C8, CYP2C9, CYP39A1, CYP3A4, CYP3A43, CYP3A5, CYP3A7, CYP4A11, CYP4F2, CYP4F3, DAB2, DAO, DAPK1, DARS1, DBH, DBP, DCAF1, DCAF8, DCBLD2, DCC, DCN, DCT, DCTN4, DCUN1D2, DCXR, DDAH1, DDB1, DDC, DDIT4, DDX25, DECR2, DEFA6, DEFB1, DENND4C, DEPP1, DEPTOR, DERA, DGKB, DHCR7, DHRS11, DHRS12, DHRS3, DHTKD1, DHX32, DHX40, DIO1, DIO2, DIO3, DIP2C, DIXDC1, DLAT, DLEC1, DLG2, DLG5, DLGAP2, DLK2, DLL3, DLX4, DMC1, DMD, DMTN, DMWD, DMXL1, DNAAF1, DNAAF8, DNAH17, DNAH3, DNAH9, DNAI2, DNAI4, DNAI7, DNAJB1, DNAJB4, DNAJC16, DNAJC24, DNAJC28, DNAJC6, DNASE1, DNMT3L, DNPH1, DOCK1, DOCK3, DOCK9, DOP1A, DPEP1, DPF3, DPP6, DPPA4, DPT, DPYS, DRD1, DRD2, DRD3, DRP2, DSC3, DSG3, DSPP, DSTYK, DTNA, DTNB, DTX3, DUS4L, DUSP1, DUSP9, DXO, DYNC2H1, DYNC2LI1, DYRK1A, DZANK1, DZIP3, EAF2, EBF2, ECHDC1, ECHDC3, ECHS1, ECI2, ECM2, EDA, EDDM3A, EDDM3B, EDIL3, EEF1A2, EEF1AKMT3, EEIG1, EFCAB14, EFCAB6, EGF, EGFL6, EGFR, EGR1, EGR4, EHBP1, EHF, EHHADH, EIF2AK1, EIF2AK3, EIF5, ELAVL4, ELF5, ELK1, ELK4, ELL, ELL2, ELOA2, ELOVL4, EML4, EMX1, EMX2, EN2, ENDOU, ENOPH1, ENOX2, ENPP4, ENTPD2, ENTPD5, EPB41L1, EPB41L4B, EPB41L5, EPB42, EPCAM, EPCIP, EPHA7, EPHB1, EPHX1, EPHX2, EPM2A, EPM2AIP1, EPO, EPS8L2, EPS8L3, ERBB3, ERBB4, ERBIN, ERCC2, ERCC4, ERLIN2, ERMP1, ESR1, ESR2, ESRP1, ESRP2, ESRRG, ETAA1, ETFA, ETNK2, ETNPPL, ETV3, EVC, EVI5, EVPL, EYA1, EYA2, EZR, F10, F11, F7, F9, FA2H, FAAH, FABP1, FABP7, FAM107A, FAM117A, FAM135A, FAM13A, FAM162A, FAM168B, FAM184A, FAM204A, FAM20B, FAM234B, FAM76A, FAT1, FAXDC2, FBP1, FBXL5, FBXL7, FBXO17, FBXO21, FBXO3, FBXO34, FBXO40, FBXO7, FBXW11, FDX1, FECH, FEV, FGF5, FGF6, FGFBP1, FGFR2, FGFR4, FGGY, FHIT, FKBP5, FKBP6, FKBP8, FLRT1, FLRT3, FMO1, FMO4, FMO5, FMR1, FN3K, FNDC8, FOLH1, FOLR1, FOSB, FOXA2, FOXE3, FOXF2, FOXG1, FOXI1, FOXN1, FOXN2, FOXO3, FOXO4, FOXRED2, FRMPD1, FRS2, FRY, FSCN3, FSD1, FST, FSTL4, FTCD, FUT3, FUT6, FXR2, FXYD1, FXYD2, FXYD3, FXYD7, FYN, FZD5, FZD6, FZD7, FZD8, G0S2, G6PC1, GABARAPL1, GABRA1, GABRA2, GABRA4, GABRB2, GABRB3, GABRG2, GABRR2, GAD1, GAD2, GADD45B, GADD45G, GAL3ST1, GALC, GALNT4, GALR2, GALR3, GAMT, GAREM1, GAST, GATA6, GATD3, GATM, GBA3, GBF1, GCC2, GCDH, GCFC2, GCG, GCHFR, GCLC, GCLM, GDAP1, GDF10, GDF15, GDF2, GDF3, GDF9, GDPD2, GET1, GFAP, GFRA3, GFRA4, GGH, GGTLC1, GH1, GH2, GHITM, GHR, GHRH, GHSR, GIPC2, GIPR, GJA1, GJA8, GJB1, GJB3, GJD2, GK, GLB1L2, GLDC, GLI3, GLO1, GLP1R, GLS, GLS2, GLUD1, GLUL, GLYAT, GLYR1, GML, GNAL, GNAQ, GNAT1, GNAT3, GNG13, GNMT, GNRH2, GNRHR, GOLGA4, GOLGB1, GOLPH3, GOLPH3L, GOT1, GP2, GP5, GPA33, GPATCH8, GPBP1L1, GPC3, GPD1, GPD1L, GPHN, GPLD1, GPR12, GPR137, GPR15, GPR161, GPR22, GPR3, GPR37L1, GPR75, GPR88, GPRASP1, GPRC5D, GPT, GPX3, GPX5, GRAMD1C, GREB1, GREB1L, GREM2, GRHL2, GRIA2, GRIA3, GRID2, GRIK5, GRIN1, GRIN2A, GRIN2B, GRM1, GRM6, GRP, GRPEL1, GRPR, GSTA1, GSTA3, GSTA4, GSTM3, GSTM4, GSTT4, GTF2F2, GTPBP1, GUCA1A, GUCY2D, GULP1, GYG2, GYPA, GYPB, GYS2, H4C5, HAAO, HADH, HAND1, HAND2, HAO1, HAO2, HAP1, HBE1, HBG2, HBS1L, HCN4, HCRTR1, HDAC11, HDAC6, HDDC2, HDGF, HDHD3, HECW1, HERC3, HFE, HGD, HGFAC, HIBCH, HIF3A, HIGD1A, HILPDA, HIPK1, HIPK3, HLF, HLTF, HMGCL, HMGCS2, HMGN5, HMHB1, HNF1A, HNF4A, HNMT, HNRNPDL, HNRNPL, HOXB1, HOXC8, HOXD13, HOXD3, HP1BP3, HPCA, HPD, HPN, HPS5, HPSE2, HPX, HRG, HRH2, HS2ST1, HSD11B2, HSD17B14, HSD17B2, HSD3B1, HSD3B2, HSDL2, HSF2, HSF4, HSPA12A, HSPA13, HSPA1L, HSPA2, HSPA4L, HSPA9, HSPB8, HTR1B, HTR1F, HTR2A, HTR3A, HTR4, HTR5A, HUWE1, HYAL4, HYDIN, ICE2, ICOSLG, ID4, IFNA1, IFNA10, IFNA5, IFNA7, IFT140, IFT22, IFT57, IFT70A, IFT74, IGF1, IGFALS, IL12B, IL13, IL17RC, IL1RAPL1, IL1RAPL2, IL20RA, IL22, IL22RA1, IL23A, IL24, IL25, IL2RA, IL36A, IL36RN, IL5RA, IL6R, IL9, IMPA2, IMPACT, INA, ING2, INHA, INO80B, INO80D, INPP5J, INS, INSL5, INSR, IP6K2, IPCEF1, IPO5, IPO8, IQCH, IQGAP2, IQSEC2, IRF2BP1, IRS2, IRS4, ISCA1, ISOC1, ISOC2, ITCH, ITM2B, ITPKC, ITPR1, ITSN1, IVL, IVNS1ABP, JADE2, JAK3, JARID2, JHY, JOSD1, JPH2, JUND, KANK1, KANSL1L, KAT2B, KBTBD11, KBTBD4, KCNA4, KCNAB3, KCNB2, KCNC1, KCND3, KCNE2, KCNG1, KCNH6, KCNJ10, KCNJ13, KCNJ16, KCNJ3, KCNK10, KCNK2, KCNK5, KCNQ1, KCNS1, KCNV2, KCTD2, KCTD20, KCTD3, KDM3B, KDM4D, KDM5C, KEL, KERA, KHDRBS2, KHK, KIAA0319L, KIF16B, KIF3B, KIT, KL, KLF1, KLF15, KLF5, KLF9, KLHL1, KLHL11, KLHL26, KLHL3, KLHL7, KLK1, KLK11, KLK13, KLK14, KLK2, KLK3, KNG1, KPNA5, KRCC1, KRT31, KRT4, KRT6B, KRT75, KRT81, KRTAP1-3, KRTAP2-4, KRTAP5-9, KSR1, KTN1, KYAT1, L1CAM, L1TD1, L2HGDH, LAMB4, LANCL1, LARP4, LATS1, LBP, LDB3, LECT2, LEFTY1, LENEP, LETM1, LETMD1, LGALS13, LGALS14, LGALS4, LGR4, LGR5, LGSN, LHPP, LHX1, LIFR, LIN28A, LIN7A, LIPF, LLGL1, LMAN1, LMBRD1, LMO1, LMTK2, LMX1B, LONRF3, LOX, LPA, LPIN1, LPL, LRAT, LRBA, LRP2, LRP6, LRPPRC, LRRC1, LRRC15, LRRC19, LRRC2, LRRC3, LRRC36, LRRC61, LRRTM2, LRTM1, LSS, LTA, LUZP4, LY6D, LY6G6C, LYPD3, LYRM1, MAB21L4, MACROD1, MADCAM1, MAF, MAGEA1, MAGEA10, MAGEA12, MAGEC3, MAGEL2, MAGI2, MAGIX, MAMLD1, MAN1A1, MAN2A2, MAN2B2, MAOA, MAOB, MAP1A, MAP3K10, MAP3K20, MAP3K9, MAP4K3, MAP6D1, MAP7, MAPK10, MAPK1IP1L, MAPK8, MAPK8IP2, MAPK8IP3, MAPRE3, MAPT, MASP1, MASP2, MAST2, MAT2A, MAT2B, MATCAP2, MATR3, MB, MBD2, MBIP, MBNL2, MBNL3, MBTPS1, MBTPS2, MC2R, MC3R, MCC, MCCC1, MCCC2, MCL1, MCM6, MCOLN3, MCPH1, MCUR1, MDFI, MDM2, MECP2, MED14, MED4, MEGF9, MEP1B, MEPE, METAP2, MFAP3L, MFF, MFSD6, MGAM, MGAT4A, MIA, MIA2, MIA3, MICU1, MICU2, MIEF1, MIIP, MINAR1, MINDY3, MLANA, MLF1, MLXIPL, MME, MMP24, MMP26, MMP28, MNAT1, MOBP, MOCS2, MOCS3, MOS, MPC1, MPL, MPP2, MPP3, MPZ, MRPL2, MRS2, MS4A2, MS4A3, MS4A5, MSH3, MSH4, MSH5, MSMB, MSRA, MST1R, MT1E, MT1F, MT1G, MT1HL1, MT1M, MT1X, MT2A, MT3, MT4, MTARC1, MTARC2, MTCP1, MTFR1, MTHFD1, MTHFD2, MTHFD2L, MTHFR, MTHFS, MTM1, MTMR1, MTMR12, MTMR3, MTNAP1, MTNR1A, MTOR, MTRR, MUC13, MUC16, MUC2, MUC5B, MVB12B, MVK, MXI1, MYBPC3, MYF6, MYH2, MYL11, MYL3, MYL5, MYL7, MYO16, MYO1A, MYO1B, MYO3A, MYO5C, MYO7A, MYOD1, MYOG, MYOT, MYOZ1, MYOZ3, MYRIP, MYT1, N4BP2L1, NALF2, NAP1L2, NARS2, NCKAP1, NCOA1, NCOA2, NCR1, NCR2, NCS1, NDOR1, NDRG1, NDUFA5, NDUFS1, NDUFS4, NDUFV2, NEB, NEBL, NECAB2, NECAB3, NECTIN1, NEDD4L, NEDD9, NEIL1, NEK9, NEU3, NEUROD1, NEUROD4, NEUROD6, NF1, NF2, NFIB, NFIL3, NFKBIA, NFRKB, NFS1, NHERF1, NHERF4, NINL, NIPSNAP1, NIPSNAP2, NKX2-1, NKX2-5, NKX2-8, NKX3-1, NLGN3, NMBR, NME5, NNT, NOCT, NOL3, NOL6, NOS1, NOS1AP, NOTCH2, NOVA1, NOX1, NOX4, NPAP1, NPAS3, NPC1L1, NPHP1, NPHS1, NPPA, NPTX1, NPVF, NQO1, NQO2, NR0B2, NR1I2, NR2C2, NR2E3, NR3C2, NR4A1, NR4A2, NR4A3, NRAP, NRG1, NRIP1, NRL, NRXN1, NRXN2, NSD3, NT5M, NTS, NTSR2, NUBPL, NUCB1, NUDT4, NUDT6, NUMA1, NUP62CL, NUPR1, NXPH4, NXT2, NYX, OARD1, OAT, OCA2, OCRL, ODAM, ODF1, OGDHL, OLA1, OLAH, OPA1, OPA3, OPN3, OPRL1, OPRPN, OR10H3, OR10J1, OR12D2, OR12D3, OR1A1, OR1D2, OR1G1, OR2F1, OR2F2, OR2J2, OR2J3, OR2W1, OR3A1, OR52A1, OR5I1, OR7A10, OR7A5, OR7C2, OR7E24, ORM1, ORM2, OSBP, OSBPL10, OSBPL2, OSBPL9, OSGIN2, OTOF, OTOR, OTUD3, OTUD7B, OVOL1, OVOL2, OXR1, OXSR1, P2RX2, P2RX6, P4HA1, PA2G4, PAAF1, PACRG, PADI1, PADI3, PAFAH2, PAH, PAK1, PAK4, PAK5, PALS1, PAPSS1, PAQR3, PAQR5, PARD6A, PARD6B, PARP16, PATJ, PATZ1, PAX4, PAX9, PBLD, PBOV1, PBXIP1, PC, PCCA, PCDHA2, PCDHB1, PCDHGA1, PCDHGB5, PCDHGC3, PCF11, PCIF1, PCK1, PCK2, PCMTD2, PCNP, PCNX4, PCSK1N, PCSK6, PCYT2, PDE10A, PDE1C, PDE3B, PDE4B, PDE4D, PDE7B, PDE8A, PDHA2, PDK1, PDK2, PDK4, PDLIM5, PDPR, PDXDC1, PDZD2, PDZK1, PDZK1IP1, PDZRN3, PEBP1, PECR, PEG10, PEG3, PELI2, PEPD, PER1, PER2, PER3, PEX1, PEX14, PEX19, PEX3, PEX5, PEX7, PFKFB1, PFKFB2, PGAM2, PGAP1, PGC, PGCKA1, PGLYRP4, PGM1, PGPEP1, PGRMC1, PHEX, PHF10, PHF7, PHGDH, PHKA1, PHKA2, PHKG1, PHOX2B, PHYH, PHYHIP, PIERCE1, PIGB, PIGV, PIGZ, PIK3C2G, PIK3IP1, PIK3R1, PIP, PIP4K2B, PIP4K2C, PIP5K1A, PIPOX, PISD, PITX1, PIWIL1, PJA2, PKD2L1, PKDREJ, PKLR, PKP2, PKP4, PLA2G1B, PLA2G2D, PLA2G3, PLA2G6, PLA2R1, PLAC1, PLAGL1, PLAGL2, PLCE1, PLCL1, PLD1, PLEKHA5, PLEKHF2, PLEKHG3, PLEKHG6, PLG, PLK4, PLP1, PLPPR1, PLS1, PLSCR4, PMEL, PMM1, PNLIP, PNLIPRP1, PNLIPRP2, PNMA2, PNMA3, PNMT, PNPLA2, PNPLA3, PNPLA4, POLD3, PON1, PON3, POPDC3, POU6F2, PPA1, PPA2, PPARA, PPARGC1A, PPEF1, PPFIA2, PPM1A, PPM1B, PPM1H, PPP1CB, PPP1R10, PPP1R12B, PPP1R16B, PPP1R26, PPP1R3D, PPP1R9A, PPP2R1B, PPP2R3A, PPP2R5A, PPP3CB, PPP4R3A, PRAME, PRB4, PRDM1, PRDM11, PRDM12, PRDM16, PRDM5, PRDM9, PRDX6, PRG3, PRKAB1, PRKAB2, PRKACB, PRKACG, PRKAR1A, PRKAR1B, PRKAR2B, PRKCA, PRKCI, PRKD1, PRKDC, PRKG1, PRKN, PRL, PRLH, PRLR, PRMT3, PRMT8, PRNP, PROC, PRODH, PRODH2, PROZ, PRPH, PRPS1L1, PRR13, PRR15L, PRR4, PRRG2, PRSS12, PRSS16, PRSS21, PRSS8, PRUNE1, PRUNE2, PSAT1, PSD3, PSG11, PSG2, PSG3, PSG4, PSG5, PSIP1, PSORS1C2, PSPH, PTCD3, PTCH1, PTER, PTGDS, PTGER1, PTGER3, PTGER4, PTGFR, PTH1R, PTP4A1, PTPN13, PTPN9, PTPRA, PTPRD, PTPRN, PTPRS, PTPRT, PTPRU, PTPRZ1, PUM1, PUM2, PVALB, PXMP2, QDPR, QPRT, QTMAN, R3HDM2, RAB11B, RAB11FIP2, RAB11FIP3, RAB11FIP5, RAB17, RAB1A, RAB26, RAB27B, RAB28, RAB29, RAB40B, RABGGTB, RAD17, RAD23B, RADX, RAI14, RALGPS1, RALYL, RANBP2, RANGAP1, RARB, RASL11B, RAX, RB1CC1, RBBP4, RBBP8, RBFOX1, RBKS, RBM38, RBP4, RBPJL, RCAN1, RCHY1, RCOR3, RDH8, RDX, RECK, RENBP, RERE, RETREG1, REV1, RFC1, RFXAP, RGN, RGS12, RGS6, RGS7, RGSL1, RHAG, RHBG, RHCE, RHCG, RHD, RHO, RHOB, RHOBTB2, RHOBTB3, RIC3, RIDA, RIOK3, RIPK4, RIT2, RLBP1, RLN1, RMND1, RNASE4, RND3, RNF11, RNF186, RNF19A, RNF32, RNF38, RNF39, RNF43, RNF5, RNLS, RORA, RORC, RPP14, RPRD1A, RPS6KA5, RRAS2, RREB1, RSBN1, RSPH14, RSPH6A, RTL10, RUNDC3A, RUNDC3B, RUSF1, RXFP3, S100A1, S100A5, S100A7, S1PR2, SAFB2, SALL1, SALL2, SAMD4B, SAPCD1, SARDH, SASH1, SAV1, SAXO6, SCAMP5, SCAPER, SCCPDH, SCD5, SCGB1A1, SCLY, SCMH1, SCN10A, SCN11A, SCN2A, SCN2B, SCN7A, SCP2, SCRG1, SDC1, SDHAF3, SDHB, SDHC, SDHD, SEC62, SEC63, SECISBP2L, SEL1L, SEMA3C, SEMA6C, SEMA6D, SENP2, SENP6, SENP7, SERINC1, SERPINA4, SERPINA5, SERPINA6, SERPINA7, SERPINC1, SERPINF2, SERPINI2, SEZ6L, SF3B4, SFTPB, SFTPC, SFXN1, SGCA, SGCD, SGK2, SGK3, SGMS1, SGPP1, SH2D4A, SH3BGR, SH3GL2, SH3GLB2, SH3TC2, SH3YL1, SHANK2, SHBG, SHCBP1L, SHLD2, SHMT1, SIGLEC6, SIK1, SIK3, SIPA1L3, SIRPA, SIRT1, SIRT3, SIRT5, SIX3, SIX6, SKP1, SLBP, SLC10A1, SLC10A2, SLC11A2, SLC12A3, SLC12A6, SLC13A1, SLC13A2, SLC13A3, SLC13A4, SLC16A2, SLC16A4, SLC17A1, SLC17A3, SLC17A5, SLC19A2, SLC19A3, SLC1A1, SLC1A5, SLC22A1, SLC22A11, SLC22A13, SLC22A14, SLC22A4, SLC22A5, SLC22A6, SLC22A7, SLC22A8, SLC25A1, SLC25A10, SLC25A12, SLC25A17, SLC25A28, SLC25A40, SLC25A44, SLC26A1, SLC26A3, SLC26A4, SLC27A2, SLC28A1, SLC29A2, SLC2A2, SLC2A4RG, SLC2A5, SLC30A9, SLC34A1, SLC35A3, SLC37A4, SLC38A2, SLC38A3, SLC38A4, SLC39A14, SLC39A6, SLC3A1, SLC43A1, SLC45A2, SLC47A1, SLC4A4, SLC4A5, SLC5A2, SLC5A5, SLC5A7, SLC66A2, SLC67A1, SLC6A13, SLC6A14, SLC6A15, SLC6A16, SLC6A2, SLC6A8, SLC7A10, SLC7A7, SLC7A8, SLC7A9, SLC8A1, SLC8A2, SLC9A2, SLC9A6, SLCO1A2, SLCO4C1, SLIT2, SLITRK5, SMAD4, SMAD5, SMAD9, SMARCA2, SMARCC1, SMARCD1, SMCP, SMG7, SMO, SMPDL3A, SMR3A, SMYD5, SNTA1, SNX13, SNX27, SNX4, SNX5, SOAT2, SOCS1, SOCS2, SOCS5, SOCS6, SOD1, SOHLH2, SORBS3, SOS2, SOWAHC, SOX10, SOX15, SOX3, SP1, SP4, SPAG16, SPAG5, SPATA2L, SPATA6, SPATA7, SPDEF, SPIN1, SPINK5, SPP2, SPRR1A, SPRR3, SPRY2, SPRYD7, SPSB1, SPTB, SPTBN2, SPTBN4, SPX, SRD5A2, SRGAP2, SRPK1, SS18, SS18L1, SSBP3, SSH3, SST, SSTR2, SSTR4, SSX2IP, ST13, ST18, ST3GAL4, ST7, ST8SIA5, STAB2, STAP1, STAU1, STBD1, STK24, STK32B, STMN1, STMN4, STRA6, STRN3, STX7, STXBP3, SUCLA2, SUCLG1, SUCLG2, SUCO, SUGCT, SULT1A2, SULT1C2, SUOX, SUV39H1, SUZ12, SVEP1, SYBU, SYDE1, SYN2, SYNDIG1, SYNJ2, SYT13, SYT5, TAB2, TAC3, TACC2, TACR2, TAF1, TAF2, TARDBP, TAS2R1, TAS2R10, TAS2R14, TAS2R16, TAS2R4, TAS2R8, TASP1, TBC1D13, TBC1D4, TBC1D8B, TBC1D9, TBX10, TBX5, TBX6, TCEA2, TCEAL1, TCL1B, TEAD1, TEC, TEF, TENT5C, TERF2, TERT, TET3, TEX11, TEX13A, TEX2, TF, TFAP4, TFB2M, TFCP2L1, TFDP1, TFDP3, TFF1, TFR2, TFRC, TG, TGFA, TGM4, TGM5, THAP9, THBS1, THBS4, THPO, THRA, THTPA, TIPARP, TJP1, TJP3, TKFC, TLK1, TLN2, TLX1, TM4SF5, TM7SF2, TM7SF3, TMBIM6, TMED5, TMED7, TMEM100, TMEM11, TMEM135, TMEM176A, TMEM254, TMEM35A, TMEM38B, TMPRSS15, TMPRSS2, TMT1A, TNFRSF13B, TNFRSF8, TNFSF4, TNKS2, TNN, TNNC1, TNNI1, TNNI3K, TNNT2, TNP2, TNPO2, TNS4, TOB1, TOGARAM1, TOLLIP, TOM1L1, TOMM20, TOX3, TP53TG5, TP73, TPD52, TPPP, TPTE, TRAF4, TRAF5, TRAPPC10, TRAPPC13, TRAPPC6A, TRAPPC8, TRAPPC9, TREH, TREML2, TRHDE, TRIM10, TRIM13, TRIM15, TRIM29, TRIM33, TRIM48, TRMT2B, TRMT61B, TRPA1, TRPM3, TRPM6, TRPV1, TRPV4, TRPV6, TSC22D2, TSC22D3, TSHB, TSKU, TSN, TSNAX, TSPO2, TSPOAP1, TSPYL1, TSPYL2, TSPYL5, TST, TTC38, TTPA, TUB, TUBAL3, TUBGCP3, TULP4, TUT4, TWSG1, TXNRD2, TYRO3, U2SURP, UAP1, UBA5, UBAP1, UBE3A, UBL3, UBOX5, UBQLN3, UBR5, UCP3, UGP2, UGT1A8, UGT2A1, UGT2A3, UGT2B28, ULK1, ULK4, UMOD, UNC119, UNC119B, UNC13A, UNG, UPB1, UQCR10, URI1, USH1C, USP11, USP19, USP2, USP25, USP34, USP46, USP8, USP9X, VAC14, VAMP2, VAPA, VAV2, VDR, VGLL1, VIL1, VN1R1, VNN1, VPS13A, VPS13B, VPS13C, VPS13D, VPS52, VSNL1, VTN, VWA8, WAC, WASF3, WASL, WBP11, WDFY3, WDR26, WDR59, WDTC1, WEE1, WIF1, WNT10B, WNT16, WNT3, WNT5A, WWC2, WWOX, WWP1, WWP2, XIAP, XK, XPNPEP2, XPO7, XYLB, YAP1, YBX2, YEATS4, YES1, YOD1, YWHAE, YY2, ZBTB1, ZBTB14, ZBTB16, ZBTB18, ZBTB25, ZBTB32, ZBTB38, ZBTB6, ZBTB7C, ZC3H7B, ZCCHC14, ZCCHC4, ZDHHC4, ZER1, ZFAND1, ZFAND5, ZFAND6, ZFHX4, ZFP2, ZFP30, ZFP36, ZFPM2, ZFR2, ZFYVE9, ZHX3, ZIC1, ZKSCAN1, ZMYM3, ZMYND8, ZNF10, ZNF107, ZNF124, ZNF140, ZNF146, ZNF155, ZNF160, ZNF165, ZNF180, ZNF189, ZNF208, ZNF211, ZNF214, ZNF219, ZNF230, ZNF277, ZNF280A, ZNF292, ZNF318, ZNF329, ZNF331, ZNF334, ZNF358, ZNF391, ZNF395, ZNF43, ZNF430, ZNF451, ZNF512B, ZNF516, ZNF609, ZNF639, ZNF665, ZNF671, ZNF747, ZNF76, ZNF771, ZNF839, ZNF85, ZNF91, ZNF93, ZNRF4, ZP2, ZPBP, ZSCAN31, ZSCAN5A, ZXDC
